Paper: PMC2716061
Gene lists read by software from the paper's tables and supplementary files (Rummagene). Names were converted to human gene symbols, whatever the organism studied; row order is not kept.

Column: v1.xml-Table_1-Gene_Symbol; v1.xml-Table_2-Gene_Symbol
Genes (12): ADH7, ADRA1A, AVPR1A, CHRM2, DBI, DRD1, GABRB3, GAD1, GAD2, GRIN2A, HTR3A, SLC29A1

Column: v1.xml-Table_3-Gene
Genes (6): ADH7, DBI, DRD1, GAD1, GRIN2A, HTR3A

Column: v1.xml-Table_4-Gene
Genes (18): ADH7, ADRA1A, AVPR1A, CHRM2, CSNK1E, DBI, DRD1, GABRB3, GAD1, GAD2, GAL, GRIN2A, HTR3A, HTR3B, OPRD1, OPRK1, OPRM1, SLC29A1
